Source: Rummagene, which extracts columns of genes from supplementary tables. Genes are given as human symbols even where the study used another organism, and not in the table's order.

Genes (71): ANO8, AP5B1, APH1B, APOBEC3F, APOL2, AQP1, AR, ARHGAP22, ARHGEF37, ARID5B, ARL4A, ARL6IP1, ARMC3, ARMC9, ARNT2, ARPIN-AP3S2, ARSD, ART3, ARV1, ASNS, ATF3, ATG16L2, ATP2A3, AVL9, BAG3, BAHCC1, BATF2, BBC3, BBS1, BBS10, BBS5, BBX, BCAN, BCDIN3D, BCL2L12, BIVM, BMERB1, BOC, BOK, BPHL, BRI3BP, BSN, BTBD6, BTG2, BTK, BTN3A1, C10orf95, C14orf132, C14orf93, C17orf58, C1GALT1C1, C1QL3, C1QTNF1, C1QTNF3, C1QTNF6, C1RL, C1orf216, C1orf74, C2, CLBA1, CLMB, DNAAF9, ERG28, FNDC10, GPRASP3, IFTAP, JHY, OXLD1, PROSER3, REC114, STPG1
Column: 41419_2020_2439_MOESM21_ESM.xlsx-Sheet1-Feature_ID_1
Caption: mRNAs was assessed (absolute value of fold change >2, p < 0.05) (Supplementary Table **3**)  Supplementary Table 3

Genes (65): C2orf81, C3orf18, C3orf80, C4BPB, C5orf63, CACNA1F, CALML6, CAMK2B, CAMKK2, CATIP, CCDC110, CCDC122, CCDC125, CCDC136, CCDC15, CCDC159, CCDC24, CCDC25, CCDC7, CCNO, CCR10, CD160, CD22, CD226, CD4, CDH18, CDKN1A, CELF5, CEP112, CEP19, CEP44, CEP68, CES3, CFAP263, CHAC2, CHDH, CHRND, CHST14, CHST2, CMTM4, CNN1, CNPY4, CNTLN, COG8, COL4A4, COL5A3, COX18, CPNE8, CPT2, CREBL2, CRIP2, CSF3R, DNAAF19, DRICH1, FANCD2OS, GATD3, MTRES1, NOCT, ODAD1, PRIMPOL, RTL10, SMIM20, TMEM121B, TMEM250, ZBED8
Column: 41419_2020_2439_MOESM21_ESM.xlsx-Sheet1-Feature_ID_2
Caption: mRNAs was assessed (absolute value of fold change >2, p < 0.05) (Supplementary Table **3**)  Supplementary Table 3

Genes (54): CTSW, CYB5R3, CYP19A1, CYP1A1, CYP24A1, CYP27B1, CYP2J2, CYP4V2, CYS1, DCK, DEDD2, DET1, DGKG, DGKQ, DHFR2, DHRS2, DHTKD1, DHX32, DHX8, DIP2C, DIS3L, DISP2, DLGAP2, DMBT1, DNAH5, DNAJB1, DNAJB4, DNAJC16, DOC2A, DOCK11, DOLK, DPF3, DPY19L3, DTX3L, DUOX2, DUSP8, DYRK3, E2F5, ECHDC3, EDN1, EFR3B, EHHADH, EID2B, EIF4EBP1, ELAC1, ELL, ELL3, ELOVL3, EME1, ENDOD1, ENOSF1, ENTPD5, EPDR1, RIGI
Column: 41419_2020_2439_MOESM21_ESM.xlsx-Sheet1-Feature_ID_3
Caption: mRNAs was assessed (absolute value of fold change >2, p < 0.05) (Supplementary Table **3**)  Supplementary Table 3

Genes (69): CASTOR1, CIMIP2B, EPHA10, EPHB2, EPM2A, ERCC4, ESR2, ETAA1, ETS1, EVA1C, F8, FAM131B, FAM169A, FAM174A, FAM174B, FAM216A, FAM217B, FAM219A, FAM220A, FAM47E, FAM76A, FAM78A, FAM86B1, FAM86B2, FAM89A, FANK1, FAS, FBXL4, FBXO24, FBXO27, FBXO4, FBXO45, FBXO48, FBXW10, FDXR, FECH, FER1L5, FGF17, FGF9, FHAD1, FIBCD1, FITM2, FMN1, FOXH1, FOXN3, FPGT, FRZB, FUT5, FXYD6, FYCO1, FZD4, GADD45A, GADD45G, GALNT12, GALNT13, GALR2, GATA2, GATAD1, GATM, GCNT1, GDF15, GJA3, GLCE, GLI1, GLI4, LRRC75B, RETREG1, RMDN1, RMDN2
Column: 41419_2020_2439_MOESM21_ESM.xlsx-Sheet1-Feature_ID_4
Caption: mRNAs was assessed (absolute value of fold change >2, p < 0.05) (Supplementary Table **3**)  Supplementary Table 3

Genes (61): ADGRF1, ADGRG5, GLS2, GNE, GPNMB, GPR137B, GPR63, GPR83, GPR87, GPRASP2, GRAMD1B, GRAMD2A, GRIA1, GRK7, GRM2, GSTT2B, GTF2IRD2B, H1-0, H1-1, H3-4, H6PD, HAND2, HAPLN2, HAUS2, HECW1, HEG1, HEMK1, HERPUD1, HESX1, HEXD, HEXIM2, HEYL, HFE, HIP1, HNF1B, HNF4G, HNRNPA0, HOMEZ, HOXA1, HOXA11, HOXA13, HOXA2, HOXB5, HOXB9, HPDL, HRCT1, HS6ST1, HSDL1, HSFX1, HSPA12B, HSPA1A, HSPA1B, HSPA6, HSPE1, HYLS1, ICA1, IFIH1, IFIT5, IFNAR2, IFT27, IGF1
Column: 41419_2020_2439_MOESM21_ESM.xlsx-Sheet1-Feature_ID_5
Caption: mRNAs was assessed (absolute value of fold change >2, p < 0.05) (Supplementary Table **3**)  Supplementary Table 3

Genes (66): CCDC191, CEP126, CFAP97, IGFBP4, IGFLR1, IL17RD, IL9R, ILDR2, IMPACT, IRF2, IRGQ, IZUMO4, JMJD4, JRKL, JUN, KANK2, KBTBD6, KCNAB1, KCNAB2, KCNF1, KCNJ10, KCNK13, KCNN2, KCTD11, KCTD16, KDM4D, KHDRBS1, KIAA0040, KIAA0232, KIAA0319, KIAA0586, KIAA0825, KIAA1328, KIAA1958, KIF12, KLF11, KLF12, KLF15, KLF7, KLF9, KLHDC7B, KLHL29, KMO, KNDC1, KRCC1, KRT16, KRT23, KRT34, KRTAP4-7, LAMA1, LCA5, LDHD, LDLRAP1, LEKR1, LGALS8, LIPA, LIX1L, LMBRD2, LMCD1, LMF1, LMLN, LMOD3, LPAR3, LPCAT1, P3H4, RTL6
Column: 41419_2020_2439_MOESM21_ESM.xlsx-Sheet1-Feature_ID_6
Caption: mRNAs was assessed (absolute value of fold change >2, p < 0.05) (Supplementary Table **3**)  Supplementary Table 3

Genes (71): ASPNAT, CARMIL3, ETFBKMT, IRAG1, LRFN4, LRGUK, LRIG1, LRP8, LRRC20, LRRC27, LRRC3, LRRC45, LRRC61, LRRC73, LRRC8B, LRRIQ1, LRRN2, LRRN4CL, LRTOMT, LTB4R2, LY6K, LYPLAL1, LYRM2, MAFF, MAGEA9B, MAMLD1, MAP1A, MAP1LC3A, MARCKS, MARVELD1, MBP, MC5R, MED26, MEGF6, METTL18, MEX3D, MFSD6, MGAM, MIA2, MLLT3, MLXIPL, MMACHC, MMD, MMP9, MOCOS, MORN1, MRAS, MRFAP1L1, MRI1, MS4A4A, MSANTD4, MTFMT, MTHFR, MTIF3, MTR, MTRF1, MTUS2, MUC1, MYEOV, N4BP1, NAALADL1, NADK2, NAGLU, NALCN, NANP, NAT1, NAT14, NAT16, SAXO6, TLNRD1, TMT1B
Column: 41419_2020_2439_MOESM21_ESM.xlsx-Sheet1-Feature_ID_7
Caption: mRNAs was assessed (absolute value of fold change >2, p < 0.05) (Supplementary Table **3**)  Supplementary Table 3

Genes (74): JADE1, JADE2, NEIL1, NEIL3, NELL2, NES, NEURL1B, NHS, NHSL2, NICN1, NINL, NIPAL2, NIPAL3, NIPSNAP3A, NKX3-1, NLRC3, NLRC5, NME1-NME2, NOXA1, NPTX1, NPTXR, NR2E1, NREP, NUDT12, NUDT16, NUDT18, NUDT19, NUDT6, NUDT7, OCRL, OGFOD2, OMA1, ONECUT2, OPN3, OPRM1, ORAI1, OSCP1, OSGEPL1, OTUB2, P2RX7, PACS1, PAN2, PAQR7, PARP15, PARP16, PARP9, PARS2, PCDH12, PCLO, PCTP, PCYOX1L, PDIK1L, PDP1, PDZD9, PELI3, PEX11B, PEX26, PEX5L, PGF, PHLDA2, PHLDA3, PI4K2A, PI4K2B, PIF1, PIGM, PIH1D2, PIK3R1, PIK3R3, PILRA, PKD1L2, PKD2, PKN1, PLA2G15, PLAC9
Column: 41419_2020_2439_MOESM21_ESM.xlsx-Sheet1-Feature_ID_8
Caption: mRNAs was assessed (absolute value of fold change >2, p < 0.05) (Supplementary Table **3**)  Supplementary Table 3

Genes (63): DISP3, NECTIN4, PLAUR, PLCH1, PLEKHH1, PLSCR4, PM20D2, PNPLA3, PODXL, POLI, POLL, POLM, PPL, PPM1D, PPM1H, PPP4R4, PRDM1, PRDM5, PRIMA1, PRMT6, PRRT2, PSAP, PSD4, PTCH1, PTPN18, PYGO2, R3HDM2, RAB33B, RAB37, RAB38, RAB3GAP1, RABL2A, RAE1, RALY, RAPGEF3, RAPGEF5, RASD2, RASSF3, RAX2, RBM43, RCAN3, RDH14, RDM1, REEP1, REPIN1, RET, RHBDL3, RHOU, RHPN1, RIMS3, RMI2, RNASEL, RNF11, RNF112, RNF135, RNF144A, RNF144B, RNF19A, RNF223, RNF26, RNFT2, ROBO2, ROPN1L
Column: 41419_2020_2439_MOESM21_ESM.xlsx-Sheet1-Feature_ID_9
Caption: mRNAs was assessed (absolute value of fold change >2, p < 0.05) (Supplementary Table **3**)  Supplementary Table 3

Genes (73): SCUBE3, SDC3, SECTM1, SEPSECS, SEPTIN8, SERPINE1, SESN2, SETDB2, SFXN5, SGPP2, SH2D5, SH3BGR, SH3PXD2A, SH3PXD2B, SH3TC2, SIGLEC10, SKI, SLC10A7, SLC16A5, SLC16A6, SLC16A8, SLC16A9, SLC17A5, SLC18B1, SLC1A1, SLC25A27, SLC25A35, SLC26A2, SLC26A4, SLC29A2, SLC38A6, SLC45A1, SLC46A1, SLC48A1, SLC6A16, SLC6A17, SMAD7, SMARCA2, SMPD3, SNCA, SNPH, SNTG2, SNX10, SOCS3, SOX4, SPAG8, SPATA7, SPEF2, SPIN4, SPIRE2, SRD5A3, SRGAP3, SRMS, ST18, ST3GAL1, ST3GAL5, STARD8, STK32C, STOML1, STON1, STOX1, STOX2, STRADA, SULT1C2, SUOX, SUSD4, SYNM, TAB1, TAGLN3, TAL1, TARBP1, TAS1R3, TBC1D16
Column: 41419_2020_2439_MOESM21_ESM.xlsx-Sheet1-Feature_ID_12
Caption: mRNAs was assessed (absolute value of fold change >2, p < 0.05) (Supplementary Table **3**)  Supplementary Table 3

Genes (72): FAABTP, RXYLT1, TBR1, TBX19, TCP11L2, TCTN2, TECPR2, TEN1, TEX14, TF, TFAP4, THAP5, THAP8, THEM4, THEM6, THRB, TIGD2, TIGD5, TIMP3, TIPE1, TIRAP, TJP3, TLCD1, TLN2, TLR3, TLX3, TMCO4, TMED8, TMEM106B, TMEM125, TMEM129, TMEM134, TMEM139, TMEM143, TMEM158, TMEM187, TMEM200B, TMEM231, TMEM25, TMEM60, TMEM62, TMEM63C, TMTC4, TMX4, TNFRSF10B, TNFRSF10D, TNFRSF13C, TPSG1, TRAF3IP3, TRERF1, TRIM10, TRIM65, TRIM66, TRIM69, TRIM73, TRIQK, TRMT5, TRPV3, TSGA13, TSPYL4, TTBK2, TTC13, TTLL11, TTLL6, TTPA, TUBA8, TUBB4A, TUBGCP5, TYSND1, UBA7, UBC, UCN2
Column: 41419_2020_2439_MOESM21_ESM.xlsx-Sheet1-Feature_ID_13
Caption: mRNAs was assessed (absolute value of fold change >2, p < 0.05) (Supplementary Table **3**)  Supplementary Table 3

Genes (69): DNAAF10, DYNC2I1, UNC5A, UPB1, USP40, USP50, VAMP1, VANGL1, VASH1, VEPH1, VIPR1, VSIG10, VWA5A, VWA5B2, WDR31, ZBED3, ZBTB25, ZBTB47, ZC3H6, ZDHHC1, ZDHHC23, ZDHHC24, ZFAND2A, ZFP14, ZFP30, ZFP90, ZFYVE28, ZG16B, ZHX2, ZKSCAN3, ZNF132, ZNF133, ZNF17, ZNF177, ZNF181, ZNF221, ZNF222, ZNF225, ZNF230, ZNF234, ZNF239, ZNF248, ZNF25, ZNF254, ZNF280B, ZNF283, ZNF285, ZNF302, ZNF318, ZNF32, ZNF320, ZNF324B, ZNF333, ZNF341, ZNF354A, ZNF354C, ZNF385B, ZNF391, ZNF395, ZNF416, ZNF417, ZNF419, ZNF485, ZNF488, ZNF497, ZNF502, ZNF506, ZNF514, ZSCAN31
Column: 41419_2020_2439_MOESM21_ESM.xlsx-Sheet1-Feature_ID_14
Caption: mRNAs was assessed (absolute value of fold change >2, p < 0.05) (Supplementary Table **3**)  Supplementary Table 3

Genes (34): ZFP69B, ZNF517, ZNF530, ZNF543, ZNF554, ZNF555, ZNF558, ZNF566, ZNF572, ZNF573, ZNF585B, ZNF589, ZNF594, ZNF619, ZNF623, ZNF658, ZNF681, ZNF688, ZNF714, ZNF718, ZNF772, ZNF780A, ZNF780B, ZNF783, ZNF792, ZNF813, ZNF816, ZNF827, ZNF843, ZNF85, ZNF91, ZNHIT2, ZSCAN16, ZYG11B
Column: 41419_2020_2439_MOESM21_ESM.xlsx-Sheet1-Feature_ID_15
Caption: mRNAs was assessed (absolute value of fold change >2, p < 0.05) (Supplementary Table **3**)  Supplementary Table 3

Genes (118): A1BG, A2M, A2ML1, AAK1, ABAT, ABCA1, ABCA12, ABCA2, ABCA4, ABCB4, ABCC2, ABCC4, ABCG1, ABCG2, ABLIM1, ACE, ACER2, ACER3, ACO1, ACOT11, ACOX1, ACOX2, ACVR2B, ADA, ADAM11, ADAM12, ADAM19, ADAM32, ADAM33, ADAMTS14, ADAMTS5, ADAMTS8, ADORA1, ADORA2B, ADSS1, AFAP1L1, AFAP1L2, AFF3, AHNAK, AHNAK2, AK1, AK4, AK5, AKAP6, AKR1B10, AKR1C2, AKR1C3, ALDH1A3, ALDH3A1, ALDH3B2, ALDH4A1, ALOX5AP, ALOXE3, ALPK3, ALS2CL, AMIGO1, AMMECR1, ANAPC15, ANK1, ANKRD22, ANKRD55, ANKRD6, ANKUB1, ANO1, ANXA3, ANXA8L1, AP1M2, APAF1, APOE, APPL1, APPL2, AQP10, AQP3, AREG, ARF5, ARG2, ARHGAP25, ARHGAP40, ARHGAP42, ARHGDIB, ARHGEF16, ARHGEF17, ARHGEF3, ARHGEF4, ARID3B, ARL3, ARL4C, ARNT2, ARRB1, ART5, ARVCF, ASAP3, ASCC3, ASIC1, ASMTL, ASPHD1, ATP1A3, ATP2C2, ATP6V0A4, ATP6V0D2, ATP7B, ATP9A, B4GALNT3, B4GALNT4, BAALC, BACH2, BAG3, BAIAP2, BAIAP2L1, BAIAP2L2, BAIAP3, BCAS1, BCAT1, BCL2L10, BGN, BICD2, CRYBG2, PXYLP1
Column: 41419_2020_2439_MOESM24_ESM.xlsx-Sheet1-Feature_ID
Caption: cells treated with HNRNP A0 siRNA were performed with RNA-Seq. The immunoprecipitation assay identified **6**  Supplementary Table 6

Genes (135): ABTB3, AJM1, BIK, BIRC7, BMP7, BMP8A, BNIP3L, BOC, BOK, BTBD7, BTG2, C1QL4, C1QTNF5, C22orf23, C2CD2, C4orf36, C6orf132, CA13, CACHD1, CACUL1, CALML5, CALU, CAMK1, CAMKK1, CAMSAP3, CAP2, CAPN12, CAPN2, CAPS, CARD10, CARHSP1, CARNMT1, CATSPERG, CBLC, CCDC184, CCDC24, CCDC3, CCDC39, CCDC40, CCDC68, CCDC69, CCDC85C, CCDC88C, CCIN, CCND2, CCNG1, CCNJL, CD109, CD302, CD93, CDC26, CDC42BPA, CDC42BPG, CDH1, CDH3, CDH6, CDKN1A, CDKN2B, CDON, CDS1, CDYL2, CELF2, CELSR1, CEP68, CEP85L, CERK, CERKL, CFD, CHGB, CHP1, CHST3, CIB1, CKMT1A, CLCA2, CLN8, CLSTN2, CMBL, CMIP, CMTM4, CNTNAP2, CNTNAP4, COL13A1, COL22A1, COL24A1, COL4A4, COL4A5, COL5A3, COL8A2, COL9A2, COL9A3, COPZ2, CORO1A, CORO2A, CPD, CPE, CPEB4, CPNE2, CRABP2, CRACDL, CREG2, CSDC2, CST6, CSTA, DRAXIN, EFCAB13, GSE1, HAPSTR1, HID1, INAVA, INSYN1, KHDC3L, KIAA1549L, M1AP, MEDAG, MEIOB, MISP, MTURN, MYRF, NATD1, ODAPH, PEAK3, PIANP, PIERCE1, PROSER2, SPATA31H1, SPX, SUGCT, TDRP, TIGAR, TMEM121B, TMEM263, TSPOAP1, VSIR, ZC3H11D, ZNG1E
Column: 41419_2020_2439_MOESM24_ESM.xlsx-Sheet1-Feature_ID_1
Caption: cells treated with HNRNP A0 siRNA were performed with RNA-Seq. The immunoprecipitation assay identified **6**  Supplementary Table 6

Genes (139): BHLHE40, COL26A1, CRACR2A, CTSF, CTSH, CWH43, CXADR, CXCL14, CXXC5, CXorf49, CYFIP2, CYGB, CYP1A1, CYP24A1, CYP27B1, CYP27C1, CYP2S1, CYS1, DAAM1, DACT1, DAPK1, DAPK2, DAPP1, DBNDD1, DCAF6, DCHS1, DCP2, DCUN1D1, DDB2, DDI2, DDIT4, DDR1, DEF6, DEFB4B, DENND2C, DEPDC7, DGAT2, DGCR6, DGKH, DHRS2, DHRS3, DHX29, DICER1, DIRAS1, DISP2, DLG1, DMKN, DMRTA2, DNAH9, DNAJA4, DNAJB1, DNAJC12, DNAJC25, DNAJC3, DNAL4, DNM1, DOCK1, DOCK3, DOCK6, DOCK9, DOK4, DOK7, DPYSL3, DPYSL4, DRP2, DSC2, DSC3, DSCAM, DSE, DSEL, DSG1, DSG2, DSG3, DSP, DST, DUSP10, DUSP4, DUSP8, DYRK1B, DYSF, EDEM1, EDEM3, EDN3, EEF1A2, EFCAB11, EFCAB8, EFHC2, EFHD1, EFNA1, EFNB1, EFNB3, EFR3B, EGFLAM, EHD2, EHD3, EHF, EIF3L, EIF4B, EIF4EBP2, ELFN1, ELL2, ELMO3, ELMOD2, EMILIN3, ENAH, ENC1, ENTPD7, EPAS1, EPB41L1, EPHB3, EPN3, EPPK1, EPS8L2, ERBB2, ERO1B, ERRFI1, ESPNL, ESRP1, ESRP2, ETF1, ETNK2, EVI5, EVI5L, EVL, EVPL, F10, F11R, F2RL1, FAH, FAIM2, FAM110C, FAM131B, FAM168B, FHIP1A, NIBAN3, RFLNB, SAXO1, SIRAL2, SLC49A4
Column: 41419_2020_2439_MOESM24_ESM.xlsx-Sheet1-Feature_ID_2
Caption: cells treated with HNRNP A0 siRNA were performed with RNA-Seq. The immunoprecipitation assay identified **6**  Supplementary Table 6

Genes (147): ADGRA3, ADGRF1, ADGRF5, ADGRG1, ARB2A, ATOSA, ATOSB, ATPSCKMT, CASTOR1, CASTOR2, EVA1A, FAM171A1, FAM171A2, FAM20B, FAM24B, FAM3C, FAM43B, FANK1, FASTKD5, FAT1, FAT2, FBLIM1, FBLN2, FBN2, FBXO25, FBXO39, FBXW7, FCRLA, FDXR, FERMT1, FEZ1, FGF19, FGF5, FGFR2, FGFR3, FGFR4, FHOD3, FKBP14, FLNB, FLNC, FLYWCH2, FNBP1, FNDC4, FOLR3, FOXA2, FOXA3, FOXE1, FOXG1, FOXN3, FRAS1, FRK, FRMPD3, FRZB, FUBP3, FUT1, FUT3, FZD10, FZD3, FZD9, GAB2, GALNT1, GALNT11, GALNT13, GALNT14, GALNT18, GALNT2, GALNT5, GAN, GAP43, GARNL3, GAS7, GATA4, GCAT, GCK, GCLC, GCNT4, GDA, GDF11, GDF15, GDF7, GDPD5, GFAP, GFPT1, GGT1, GHR, GIMAP1, GIPC3, GJB2, GJB3, GJB6, GLB1L2, GLDN, GLP2R, GLTP, GLUD2, GLYR1, GM2A, GMIP, GNA15, GNL3L, GOLGB1, GPC1, GPC4, GPCPD1, GPD1L, GPM6B, GPR155, GPR157, GPR20, GPR62, GPR87, GPRC5C, GRAMD4, GREB1, GREM2, GRHL2, GRHL3, GRIA4, GRID1, GRIN2A, GRM2, GSK3B, GSTM3, GSTM4, GXYLT1, GXYLT2, GYG2, HACE1, HACL1, HAS3, HBEGF, HBS1L, HCN2, HDAC5, HDLBP, HECW2, HEPHL1, INKA2, MIGA1, MINDY2, SACK1A, SACK1B, SACK1F, SACK1G, SACK1H, TAMALIN, TIMM10B
Column: 41419_2020_2439_MOESM24_ESM.xlsx-Sheet1-Feature_ID_3
Caption: cells treated with HNRNP A0 siRNA were performed with RNA-Seq. The immunoprecipitation assay identified **6**  Supplementary Table 6

Genes (144): ANOS1, ARFGEF3, ELAPOR1, H2AC7, HERPUD1, HES1, HES2, HEY1, HEYL, HHIPL1, HIBCH, HIPK1, HLA-DOA, HLA-DQB1, HLA-DQB2, HMGA2, HMOX1, HNF4G, HOMER2, HOOK3, HOPX, HOXA7, HOXD3, HR, HS6ST1, HS6ST2, HSPA12A, HSPA1A, HSPA1B, HSPA2, HSPA6, HSPB7, HSPG2, HYAL1, ICOSLG, ID2, ID3, IFFO2, IFITM2, IFITM3, IFT172, IFT20, IGFBP5, IGSF3, IGSF5, IGSF9, IL12RB2, IL16, IL17RB, IL17RD, IL1A, IL1RN, IL20, IL33, IL34, IL36G, IL36RN, IL6R, IMMP1L, INA, INPP4B, INPP5J, INSR, IPMK, IRGQ, ITGA4, ITGA6, ITGA8, ITGAV, ITGB4, ITGB6, ITK, IVL, JAG1, JAG2, JAM3, JARID2, JMY, JPH1, JUP, KALRN, KANK4, KATNA1, KCNAB3, KCNC4, KCND1, KCNF1, KCNG3, KCNH4, KCNIP3, KCNJ12, KCNK6, KCNMA1, KCNMB3, KCNN4, KCTD10, KCTD16, KDELR3, KHDRBS3, KIAA0040, KIAA0232, KIAA0930, KIAA1549, KIAA1671, KIF12, KIF17, KIF1C, KIF21B, KIF3B, KLC3, KLF9, KLHDC8B, KLHL24, KLHL33, KLHL6, KLRD1, KLRG2, KMO, KRAS, KREMEN1, KRT14, KRT15, KRT16, KRT19, KRT23, KRT31, KRT5, KRT6A, KRT6C, KRT75, KRT80, KRT81, KRTAP19-1, L1CAM, LAD1, LAMA3, LAMB3, LAMC2, LAPTM5, LARP1B, LCP1, LGALS7B, LGALSL, NHSL3
Column: 41419_2020_2439_MOESM24_ESM.xlsx-Sheet1-Feature_ID_4
Caption: cells treated with HNRNP A0 siRNA were performed with RNA-Seq. The immunoprecipitation assay identified **6**  Supplementary Table 6

Genes (137): AFDN, ASPNAT, LHB, LIFR, LIMCH1, LINGO1, LLGL2, LMX1B, LOXL1, LOXL4, LPAR5, LPGAT1, LPO, LPXN, LRP1, LRP4, LRP6, LRRC23, LRRC8E, LURAP1, LY6D, LYNX1, LYPD5, LZTFL1, MAF, MAGT1, MAMDC2, MAP1A, MAP3K14, MAP3K9, MAP6D1, MAP7, MAP7D2, MAP7D3, MAPK10, MAPK11, MAPK6, MAPK8IP1, MAPKAP1, MARCHF2, MARCHF4, MARCKS, MARK1, MARVELD2, MARVELD3, MATN3, MCAM, MCC, MCHR1, MCTP2, MDFI, MEST, METTL18, MFAP5, MFHAS1, MFNG, MFSD6, MGARP, MGAT4A, MGAT5B, MIB1, MICAL2, MKRN3, MLF1, MMP10, MMP15, MMP16, MMP21, MMP9, MOB1B, MOSPD1, MOSPD3, MPV17L, MPZL2, MPZL3, MREG, MRPL47, MRPS35, MSI2, MT-CO3, MTARC1, MTMR2, MTSS1, MTUS1, MUC1, MUC12, MXD4, MXRA7, MYCN, MYH9, MYLIP, MYO18A, MYO1D, MYO1E, MYO5A, MYO5B, MYOZ3, NAALADL1, NACC2, NADSYN1, NALCN, NANOS1, NCAM2, NCKAP5, NCS1, NDRG1, NDRG2, NECAB3, NEDD4L, NEFL, NEK10, NEU3, NEURL1B, NEURL2, NFATC1, NHEJ1, NHS, NIN, NINJ2, NIPAL1, NKD1, NLRP1, NLRP2, NLRP3, NMD3, NMNAT2, NOTCH3, NOTUM, NPHP4, NPM2, NPTXR, NQO1, NR2E1, NRIP3, NSMF, NT5C3B, NT5DC2
Column: 41419_2020_2439_MOESM24_ESM.xlsx-Sheet1-Feature_ID_5
Caption: cells treated with HNRNP A0 siRNA were performed with RNA-Seq. The immunoprecipitation assay identified **6**  Supplementary Table 6

Genes (146): NECTIN1, NECTIN4, NTN4, NTNG1, NUAK1, NUDT11, NUMBL, NUP62CL, NWD1, NYAP2, NYNRIN, OAT, OBSCN, OCIAD2, ODC1, OLFML2A, ONECUT1, OPLAH, P2RY1, P2RY2, P2RY6, PACRG, PADI1, PADI2, PADI3, PAIP2B, PAK6, PALLD, PALM, PALM2AKAP2, PAPSS2, PARD6G, PAX6, PC, PCDHB15, PCDHB2, PCOLCE2, PCYOX1, PCYT1A, PDCD4, PDE1C, PDE2A, PDE7B, PDE8A, PDGFA, PDGFB, PDK1, PDK4, PDZD4, PDZD8, PDZRN3, PECR, PELI2, PERP, PFKFB2, PGBD5, PGF, PGLYRP4, PHLDA3, PHLDB2, PHLDB3, PHOSPHO1, PHTF2, PIEZO2, PIK3IP1, PIM1, PIP5KL1, PITPNM3, PKIB, PKIG, PKP1, PKP2, PKP3, PLA2G12A, PLA2G2F, PLA2G4E, PLA2G4F, PLA2G6, PLCB1, PLCB2, PLCD1, PLCH2, PLCXD2, PLD1, PLEK2, PLEKHG1, PLEKHG3, PLEKHG6, PLIN4, PLK2, PLLP, PLTP, PLXDC2, PLXNB2, PMEPA1, PNPLA7, PODNL1, POSTN, POU2AF1, PPFIA4, PPL, PPM1E, PPM1H, PPM1L, PPP1R13B, PPP1R14A, PPP1R14C, PPP1R3B, PPP1R3C, PPP2R2C, PRADC1, PRDM11, PRKAR2A, PRKAR2B, PRKCA, PRKCH, PRKCQ, PRKCZ, PROM2, PRR5, PRR5-ARHGAP8, PRR5L, PRRT2, PRSS22, PRSS3, PRSS8, PRUNE2, PRX, PSD, PSD3, PSTPIP2, PTCHD1, PTGDR2, PTGFRN, PTHLH, PTPN14, PTPN3, PTPRF, PTPRJ, PTPRS, PTRHD1, PURB, PYCR1, RAB11FIP1, TENM2, TINCR
Column: 41419_2020_2439_MOESM24_ESM.xlsx-Sheet1-Feature_ID_6
Caption: cells treated with HNRNP A0 siRNA were performed with RNA-Seq. The immunoprecipitation assay identified **6**  Supplementary Table 6

Genes (150): MTCL2, POMK, RRAGD, RRAS2, RTL1, RTN2, RTN4RL1, RUNDC3A, S100A14, S100A2, S100A4, S100A7, S100A7A, S100A8, S100A9, SAMD12, SAMD14, SAMD5, SAMSN1, SAT2, SBNO1, SBSN, SCAMP5, SCD5, SCEL, SDC1, SDC2, SDC3, SDK2, SDR16C5, SEC14L2, SEL1L, SEMA4F, SEMA6A, SEMA6B, SEPTIN5, SERINC5, SERPINB13, SERPINB2, SERPINB3, SERPINB4, SERPINB5, SERPING1, SESN1, SESN3, SETBP1, SETD7, SEZ6L2, SFN, SGCD, SGCZ, SGK2, SGMS2, SGTB, SH2D3A, SH2D3C, SH3BGRL2, SH3D19, SH3GL2, SH3PXD2A, SH3RF2, SH3TC1, SHANK1, SHANK2, SHC2, SHC4, SHF, SHISA4, SIM2, SIRPB1, SIX5, SLAMF9, SLC12A2, SLC12A8, SLC14A1, SLC16A8, SLC16A9, SLC18A2, SLC1A2, SLC1A4, SLC1A5, SLC22A23, SLC22A3, SLC22A8, SLC23A2, SLC26A2, SLC27A6, SLC29A4, SLC2A3, SLC2A4, SLC2A9, SLC35F2, SLC37A1, SLC38A4, SLC39A5, SLC40A1, SLC43A2, SLC45A4, SLC47A1, SLC4A11, SLC4A3, SLC4A4, SLC4A7, SLC4A8, SLC6A11, SLC6A17, SLC7A11, SLC9A2, SMAD7, SMAD9, SMARCC1, SMO, SMURF2, SNAI1, SNAP23, SNCB, SNED1, SNN, SNTA1, SOCS4, SORBS1, SORCS2, SORL1, SOWAHC, SOX15, SOX4, SOX7, SPAST, SPATA1, SPATA18, SPDEF, SPEG, SPINT1, SPINT2, SPNS2, SPOCK1, SPP1, SPR, SPRED1, SPRR1A, SPRR1B, SPRR2A, SPRR2B, SPRR2D, SPRR2E, SPRR3, SPTB, SPTBN2, SRA1, SRC
Column: 41419_2020_2439_MOESM24_ESM.xlsx-Sheet1-Feature_ID_8
Caption: cells treated with HNRNP A0 siRNA were performed with RNA-Seq. The immunoprecipitation assay identified **6**  Supplementary Table 6

Paper: PMC7165183 (part 1 of 2)
